Gene lists read by software from the paper's tables and supplementary files (Rummagene). Names were converted to human gene symbols, whatever the organism studied; row order is not kept.

Genes (102): ABI1 ACTB ADRA2A ADRB2 ALB ANTXR2 AR BAX BCHE BCL2 BDNF CALM3 CASP3 CASP8 CASP9 CAT CCK CCND1 CD36 CDK4 CETP CHRM1 CITED1 COL1A1 CRP CTSD CXCL8 DHCR7 DNPEP EDN1 ENPEP ENPP7 EP300 ERBB2 ESR1 F3 FABP1 GAP43 GCG GSK3B HMGCR HNF1A HNF4A IL10 INS ISYNA1 JUN KCNH2 LCAT LPL MAOA MAOB MAP2 MAPK1 MAPK10 MAPK3 MMP9 MPO MYC NCOA1 NOS2 NR3C1 NR3C2 NTRK2 OPRM1 PAM PCNA PCYT1A PDX1 PGR PLAU PLB1 PLG PON1 PPARA PPARD PPARG PRKCA PRSS1 PTEN PTGS1 PTGS2 PYY RBP2 RELA RXRA SCD SCN5A SERPINE1 SLC22A5 SLC2A2 SLC6A2 SOAT1 SOD1 SP1 TEP1 TGFB1 TNF TRIM26 TRPV1 UCP2 UCP3
Column: 5860704.f1.docx-0-Gene_symbol
Caption: Table 1 describes the gene symbol shared by Coicis Semen and liver cancer. GO & KEGG enrichment results of Coicis Semen and liver cancer (top 20) are presented in Table 2. Table 3 describes target proteins enriched in “pathways in cancer” (Coicis Semen). Common targets for treating liver cancer are given in Table 4. Table 5 describes sitosterol's unique targets for treating liver cancer. Sorafenib's unique targets for treating liver cancer are mentioned in Table 6. Table 7 shows the protein classification of sitosterol and sorafenib  Click here for additional data file

Genes (25): AR BAX BCL2 CASP3 CASP8 CASP9 CDK4 CXCL8 EP300 ERBB2 GSK3B JUN MAPK1 MAPK10 MAPK3 MMP9 MYC NOS2 PPARD PPARG PRKCA PTEN PTGS2 RELA TGFB1
Column: 5860704.f1.docx-2-name

Paper: PMC7700039
